Source: Rummagene, which extracts columns of genes from supplementary tables. Genes are given as human symbols even where the study used another organism, and not in the table's order.

Genes (5): C7 C2 C4A C5 C3
Column: msab092.nxml--RAD-Seq_Cluster

Paper: PMC8321546
